Paper: PMC6151901
Gene lists read by software from the paper's tables and supplementary files (Rummagene). Names were converted to human gene symbols, whatever the organism studied; row order is not kept.

Column: 40104_2018_283_MOESM1_ESM.docx-2-Gene_symbol1
Caption: Primers were selected to amplify **1**  Table S1. Primers sequence of targeted rumen bacterial species. Table S2. Metabolic pathway, gene symbol, and gene name of genes measured in rumen epithelium. Table S3. Primers sequence for rumen epithelial genes. Table S4. Real-time RT-PCR performance of genes measured in rumen epithelium. (DOCX 39 kb)
Genes (36): SLC26A3, SLC25A20, SLC16A1, HMGCS2, ACADS, HMGCL, SLC16A3, ACO1, PPARD, PPARG, SLC9A1, TLR4, LDHB, HIF1A, PCCA, ACAT1, HCAR1, TECR, CMTM6, APPBP2, MT-CO2, ERC1, PC, SLC9A3, PDHA1, LDHA, BDH1, FFAR2, ACSS1, PPARA, TLR2, NQO1, MRPL39, RGS5, ACO2, SLC9A2

Column: 40104_2018_283_MOESM1_ESM.docx-3-Gene_symbol1
Genes (33): HMGCL, SLC9A2, PDHA1, ACADS, PPARA, ACAT1, SLC16A3, ACSS2, TECR, TLR2, NQO1, HCAR1, PPARG, LDHB, PC, BDH1, RGS5, SLC9A1, SLC25A20, SLC9A3, TLR4, FFAR2, ACO1, SLC16A1, MT-CO2, SLC26A3, HIF1A, APPBP2, ACO2, PCCA, HMGCS2, PPARD, LDHA
